Paper: PMC4996651 (part 3 of 4)
Gene lists read by software from the paper's tables and supplementary files (Rummagene). Names were converted to human gene symbols, whatever the organism studied; row order is not kept.

Column: elife-15657-supp1.xlsx-1E-PC6_low
Genes (776): TMEM9 PGBD2 ZNF582 WDR5 UNG SSB NOP14 HOXA6 RNF170 VAPB NONO TMEM128 AP1AR ACP3 PCF11 FNDC3A HS6ST1 PIGB LRGUK OTUD5 CCAR2 SLC39A9 NELFCD ANKDD1A RHOU EBAG9 FDXACB1 RAB8A TMED8 IFT52 GSTO2 STIMATE HDAC3 CACHD1 RERGL ALPK1 NME7 SECISBP2 HSPA8 PDCD11 ZKSCAN7 MCM9 NSUN2 EIF3B TUBB8 UTP18 ZMYM3 ARPC4 LRRC63 EDC3 MED28 SEC63 SNRPB NHSL3 IFT54 KDM4D TRIM62 TEX9 TSPAN15 ZNF425 RAMAC NECAP2 HSD17B6 GNAI1 ST13 ARHGAP18 HOXD8 MAP2K7 DNAJA1 DEPTOR RNF32 AMIGO2 IPO4 GANAB ENO4 C8orf33 PPP1CA PRPS2 FMNL2 DACT2 GSS SNRNP40 TLR9 RIGI GAK CORO1B NHLRC4 PCED1B C12orf60 CNTN5 PRPF38A TUSC2 CASP2 SAXO5 SMARCB1 TUFT1 SSRP1 ALDH1A2 FOXK2 ZC3H15 TUT1 ZNF837 CAP1 PAK1 SMARCAL1 CAPZA1 UBQLN4 SMAD2 ILF2 PEX11G CCNI2 U2AF2 TOE1 DNMT3A VARS1 UTP4 OTUB2 CCAR1 DENR TMEM132A MEAK7 TMEM216 HNRNPA0 MOV10 HDX NBPF1 ZNF786 SPATS1 NHS IMPACT MAP4K1 XPC ZSCAN21 LHCGR CCBE1 PHF23 ODAD1 ARL6IP1 CNPY3 NAT10 ACTB PDIA6 PCNX3 SUPT16H CNPY2 RPS6KA1 DTD2 UBE2R2 DDX56 CTPS1 XRN2 GLB1L SAMD15 ADSS2 REXO1 SMARCD1 DRC9 MTG1 MBOAT7 MDH1B STAMBP UMPS PSMA7 EMC10 DNAAF11 LDHAL6A DAXX TPT1 WFDC2 CEP85L EID1 METTL9 ASNSD1 WIPI2 STIP1 RAP1B GSTA3 TCTN3 TRERF1 L3MBTL3 RCN1 AP1S1 NAXD TRMT10A TMEM260 FSCN1 PDCL2 NBN EZHIP ALG5 SF3A3 PSMD10 ARHGEF33 EIF5 MYO1D TMEM138 GRID2IP SERP1 SLC66A3 SDF2 DERL2 CNDP2 POLR1C DCP1B BCCIP ZNF839 ELSPBP1 SMIM2 FBXO10 ZNF140 PSKH1 MAFB CCT5 PHKG2 ICE2 GDI2 TSPAN14 ZCCHC9 MEPCE NXT2 AMACR WFIKKN2 PPIB USP42 PWP1 NCOA5 NCBP2 COPS7B NR2F2 APEX1 ING2 DDX5 NFYA UNC45A CAND1 PTPN6 RBM11 SLC16A9 DPP10 TMCO6 ZNF136 SMARCA5 LASP1 CERS5 ANKRD42 FAM167B QTRT2 ARL6IP6 ERH XPO5 URI1 ACTN4 SIGLEC11 ZKSCAN5 PHGDH CDC42EP4 MAPK13 GPAT4 NMT1 NOL8 TOR2A BMS1 SURF6 GALR3 RBM43 INTS14 IQCK MCTP2 ANKRD13C RAN IQUB ACTR5 VSIG10L TP53RK TWF1 TKT PGD CNOT8 LIMK1 SRSF9 CGRRF1 CPNE1 ERAL1 SPATA6 TMPRSS12 ARRDC4 DDX31 RAB23 FER1L5 UBE2J1 TIGD6 HNRNPC ETNK2 DNAJC8 PPP1R10 AP1G1 CYB561A3 TDP1 DNAJC14 MEN1 KNDC1 ODAD3 GNB1L HDHD2 SYMPK HOXD9 KLLN ALG8 SPOUT1 GSTA4 RPN2 DDX23 ZNF691 FAM91A1 ZNF239 ING5 UBASH3B CFAP46 ZNF737 TRIM26 U2SURP CEP164 PYCR3 PARP11 CHP2 BST2 ATP6V1A OTUB1 BRD7 MTA2 B3GAT3 SYS1 TMEM266 RAB36 VPS4B MAG RCE1 ETAA1 PACC1 CYB561D2 PBX2 HOXC8 BET1 MSH6 LAMP3 NETO2 RBM4 TMC5 SCAMP4 CCDC178 ZBTB7C NOB1 PITPNM3 TTC7A MAP3K1 UHRF1 ZNF485 PGM2 BRAP S100PBP CCDC25 SH3BGRL UBLCP1 CCT3 RPUSD2 NME1 AMBRA1 KISS1R IP6K2 RUBCNL NUFIP1 TTC39B FLNB BNIP5 CYYR1 TOMM5 AGBL2 SLC25A1 DLGAP1 SPART TYRO3 TFIP11 CELA2B C9orf43 SMPD4 AMER1 CST5 REG4 EIF2B1 TRMT6 SKAP2 SH3RF1 TRIM4 ARFIP2 PES1 CYP27B1 NIF3L1 EFNB1 RRP12 SPMIP5 HHIPL2 ERCC2 SMARCD2 CLUL1 ZBTB35 GOLM1 ZCCHC3 CPXM1 ZNF268 PLAC1 AXDND1 RRP7A BLOC1S4 PLXDC2 UBA1 PNMA3 METTL14 CCT4 PDE5A ASTE1 EIF4A3 SIN3A TCF7 NOL4L CFAP20DC ZFYVE28 UBA2 NUCLEOLIN GPBP1 HDAC1 CD6 FAM86B1 PPP4C DAGLB UNC50 GNAI3 UTP25 ZNF423 PRKCD VPS25 HOXD4 TCTN1 LIPT2 PRMT1 TXNL4B MIER3 PI3 DYNC2LI1 NRG4 GNL1 CNOT7 BIN3 MRFAP1 TOMM34 SEL1L2 ZSCAN25 ZNF473 PTPN12 BTBD3 SWSAP1 ZNF7 APOBEC3F BEX3 MREG M1AP ERICH6 DDX52 TTC8 LTV1 RBBP4 APPL2 NAE1 KLK2 CSNK1D ZNF75A PLD3 NOC3L SRRT CHMP1B GNPDA1 TRIM28 CDKL4 SRP9 BTN3A2 CCDC74B SPATA31C2 ZPLD1 CEBPZ MAT2B ZKSCAN1 ENTPD7 POLDIP3 PSEN1 LAS1L CPO CBLN3 MIS18A PLEKHH2 RNPEP PRPF19 MUC21 PRR15 YIPF1 AAGAB PANK2 SRSF3 ATIC PPP4R3B DOK1 C12orf43 NUDT5 HOXC6 MYO10 ARHGEF18 CA5B FBXW10 RNF135 KYAT3 APMAP CDK4 ARHGAP17 BRPF3 SEC14L6 NEFH WDR93 SEC23B PTMA UBE2I LRRC42 FAM187A TDRD12 RPS8 PYM1 MTA3 SLC50A1 PKNOX1 TMEM243 APTX MAEA ZNF263 ZNF74 USP5 RAB5C DNALI1 PTBP1 ATRIP CAPN5 ENTREP3 PDIA3 CDK15 TXNDC12 PCGF3 PDE11A SLC25A17 SEC14L1 SLC24A1 TCP1 OTUD3 PRPF40A FAM117B KIAA0753 LYPLA2 ZFP62 PAN3 C1QTNF3 DNAAF19 CD19 TWF2 ING3 TLE1 CDC7 PAQR7 GALNT12 POMT2 AGGF1 SIMC1 TAF7 CREB3L4 ARHGAP20 CTCFL ZNF10 SHKBP1 ERG28 RBM14-RBM4 CCT6A AKNA THRAP3 KDM4A ALG6 CNOT3 PIGC PRPF4 GXYLT1 PDCD6 TKFC TMEM209 ZNF334 HACD3 PGRMC1 CTR9 SMUG1 EHMT1 TOR3A OPN3 RTL10 MAML3 ZNF207 MPHOSPH6 C11orf58 GSTZ1 CNOT9 ZP3 TAF1B ETNK1 COTL1 CD22 ELOVL3 ACTRT3 ASB7 HOXA7 ZNF648 SEPTIN6 WDR53 FAAP24 CLTA SRSF6 CAAP1 HMGN1 CHRM3 TYW1 BCLAF1 BBS4 FHOD1 COIL ERGIC1 KDM8 CCDC71 ZNF740 HSP90B1 HMG20A GLOD4 LEF1 ATP6AP2 LY6E ELAC1 ACP1 TMEM200A USP40 PIERCE1 ABT1 JAK3 SLC38A9 DBR1 SRSF7 MFAP1 XPO6 RBBP9 SYNCRIP ARHGEF16 ATP6V1G1 TTC5 CYB5R2 DBP ZCCHC14 DDX19B TMEM218 ELP6 BZW1 ANKEF1 VPS33A ATR IL36G GRB14 SHPK CHTOP DKC1 S100A13 DCAF4 RLN1 SVIP MME FBXO36 GTPBP4 PIAS4 TRMT112 PSMA4 HLCS C18orf63 TMEM68 ZNF226 ZNF287 EFNA4 TARBP2 RSPH14 KLHL10 DCTD ANKRD28 ABCF1 WWOX AASDH BRD2 SUMF2 TSPAN6 WASF1 HOXA1 CLNS1A THOC3 PPP1R8 MED6 LCA5L WTAP TMEM254 ATRNL1 EXTL2 SMIM15 ACIN1 ZC3H10 RNF145 S100A5 RAB34 CENPS-CORT C1orf53 HTR1E CCDC74A EFHB C1RL ANKRD7 PLA2G4D BUB3 ARHGEF28 TMEM268 CPSF4 SLC35G1 RNF40 RXFP2 SLC44A3 RAB40AL FBL ADAR UNC119B ZNF19 PDCL SRP72 COG8 TRA2B LDAH SSC4D TMEM87A HCAR1 RBM8A FAF2 DDX54 CERT1 CNP CHTF8 THAP12 CLN5 ARMC9 CCDC120 GMPR2 CCDC126 RFT1 THOC5 CADM1 SETDB1 MUCL1 MTF2 IL2RB TMEM26 XRCC6 ZNF613 TMCO1 EGLN2 FAM9B ATXN7L3B HS2ST1

Column: elife-15657-supp1.xlsx-1E-PC8_high
Genes (588): NPTX2 MRPS11 P2RY10 FREY1 MOCOS TREM1 NDUFB4 TCP1 AGK NDUFB3 TOMM40 HPGD RAP1GAP DBH CCDC38 VDAC1 MCF2 LEPROTL1 TTC1 ZSWIM3 CCL22 PPIL1 OCSTAMP OR7C1 DAGLB SYAP1 CHRNA2 AGRP GRK5 ZNF155 DLK1 NGEF RGS19 YIPF1 HCN2 RAB9A CCNE1 TEFM CHCHD2 LDLR ZNF415 C11orf86 TBXA2R SNAPC5 AK3 RAB30 PUDP PTS GATB IL23R PTPRE GSTA4 PRDX5 OTOP2 GPATCH11 MISO1 FAM163B PYM1 MAP3K7CL HMOX2 SULT2A1 CPB1 NAPG CCDC43 NUDT19 ALOXE3 C1orf74 TP53RK UBE2V2 UPRT CDKN1C POMC TMEM70 IZUMO1 GTF2E2 RHOF CDH8 COX14 GNRH2 P2RY2 SLC31A2 PEX3 TAF11 PIGR METTL9 CCN5 COX10 DDA1 FSTL3 OPN4 GAGE1 ERV3-1 KCNH4 SHLD1 EDA ABCD1 SUPV3L1 TSPAN13 CALM3 MTERF1 PFDN1 CACNB2 MRPL30 ZHX3 MED31 FAM20B GTF2F2 SULT2B1 ISCU GRAMD1B FDXR LYPLA2 BOLA3 HSPD1 OSGIN1 STK17B MRAP PIGH TRMT6 MDH2 AKAP7 RPS27L ALDH1B1 MRPL18 SOAT1 SRRM5 BBIP1 FYRD1 PDE10A BDNF CLTCL1 PBDC1 NPC1 NEK10 CREB3 POLR2K PSMD7 PSENEN MRRF ALAS1 CHN2 TSFM GPRC6A ADGRF4 AIFM2 GEMIN6 TWF2 SETMAR MIF NKIRAS2 BCL7B CCT6A DDX19B ITGAE CDC123 LRRC38 CREM PHETA1 G0S2 AVPI1 CYB5B ZNF576 DNAJC12 CHRNA7 TMEM143 PRORP SPINK13 SLC35G2 NDUFA7 OTUB2 SIMC1 SKAP2 OR2AJ1 GYG2 PDHX UBE2D4 PIGP CDK15 ANKRD22 IMMT TBC1D16 C2orf15 TIMM8B ARMCX3 ZNF449 TMEM41A ZNF75A SH3BP5 PEG10 CHIT1 CPLX1 CCDC178 IVD LIPE ARRB1 FBXW10B CCZ1 C18orf32 NDUFAF5 ABTB2 LLPH APTX MAS1 TSPAN18 CCDC90B UQCC5 UQCC6 NXPE3 USH1G GPD1L MRPS28 ARRDC4 GSTT2 LONP1 RTN4IP1 IMPDH1 KCTD21 FAAP24 FCGR2B PNPT1 SLC18B1 DNAJC28 STKLD1 AKT1S1 JAKMIP2 PAK6 MAP3K15 TMEM138 ATP5F1C MRPS14 NDUFAF1 GIPC2 CHGA LYRM2 B3GALT4 GTPBP4 TARS1 SLC66A1 PPP2R3C FBXO47 DLD LGALS16 NT5DC3 RTCA CPO NSDHL ARL14EP PDGFD PHKG1 POR NRG4 TRMT10B EXOG TMEM229B PLB1 ADGRL3 RPL26L1 NRIP3 SCARB1 SMIM12 CNBD2 SLC13A3 SFXN4 NDRG4 CMC2 WFIKKN2 VNN2 CDKN1A UQCC1 EIF3J GPR32 SLC25A28 RMDN2 ZFP92 LRRC73 GLRX2 SDS GALNTL5 FABP2 PROB1 RAMACL GEMIN8 TSG101 MRM3 UBE2M ZSCAN21 NDUFAB1 ATP6V1D SLC25A51 PMPCA MRPS33 RAB20 CCDC134 NIFK FADS6 PAPSS2 SNU13 TXNL4B C19orf47 GK3 ATP5MK ASB4 HDHD3 CCT5 MOB4 ZNF674 GRPEL1 IPPK NCLN TXN2 GPR45 USB1 CRCP COQ6 TMEM53 HOXA7 ARHGAP36 ARHGEF6 FBXO10 UQCR10 SNX12 NR0B1 LSM11 HS3ST1 DESI1 CDK6 TIMM22 BORCS5 CHCHD4 CISD1 CYP11B1 DGAT1 SLC23A2 SERPINB8 NDUFA6 TMEM217 UQCRFS1 AOX1 MRAS FRMD5 GNRHR CST2 STAMBPL1 WDR20 BRCC3 TOMM7 CD83 LRRIQ4 ITGA1 ST3GAL3 IMP4 UCHL3 PAM16 COX15 SLC16A9 SNCG LDLRAD1 GHITM IFNA5 MC2R AFF2 ATP6V1E1 MRPL44 PTGR3 TMEM156 MED7 RHBDD2 ZDHHC19 PDHB KCNIP2 NME2 CCND3 CYP21A2 MRPL13 KCNK3 ZNF705G SPCS1 OPRL1 TMEM212 DLC1 SLC18A1 SMCO4 MED19 ARL6IP5 ZNF684 SKAP1 NUP35 EPB41L1 EEF1E1 ENPP6 SPMIP5 CDKL1 VDR EIF2S1 OGFOD1 CCM2L POLR3F SGSM1 CATSPERT CDIP1 NDUFC1 COQ9 ZNF189 MRPL50 ANKRD29 STAR GAL3ST2 MKKS UQCC4 KCNJ5 FITM2 SLC46A3 RAMAC FOXO4 SP140L NDN B4GALT5 MCFD2 MRPL1 RRP7A SYCE3 CYP17A1 RHBDF2 DEDD ING2 ELOVL3 TXNRD1 CCDC107 TMEM190 IFIT1 NUDT16 PIERCE1 ELOC AQP11 NXPH3 C4orf50 NPR3 TUFM CYP11B2 C2CD2 PDZD9 MMAB WDR77 ZG16B B4GALNT2 TLCD5 STXBP5 CYP11A1 PNLIPRP2 MCRIP2 MRPS12 FAM222A TIMM17A MON1A DHCR24 VPREB3 TIRAP RHOD NPTX1 RAB22A GRK4 ZDHHC16 C1orf53 AP4S1 VTI1B ZNG1A PRKAB2 MED6 MAPRE2 PTPRH ALKBH8 CMTM8 ATP4A UVRAG PNMA8B GPN2 COX18 TMEM229A TMEM244 AAMDC NCBP2L ALDH3A2 ENPP3 TMEM120A COX7A2 PSMD14 ARPC5L PSEN2 ZNF836 MRPL46 ACTRT3 SLC8B1 BNIP1 DTD2 DECR1 GRIN2C NOP14 QPCT HSPA9 ST8SIA5 RWDD4 FNDC10 RPP40 NDUFV2 ACSM1 MRPS25 EML2 PTRH1 ARPC1A IAH1 MRPS22 CCL23 CIMIP5 TUBB4A PSMA6 HDAC8 MRPL47 LYZL2 TMEM127 SP140 HSPA1L ACSS1 GSTT2B NOL3 MED9 MT3 TSEN2 THEM4 SLC30A9 RIC8B FCRLA SMS TAS2R13 RTL8B SNX21 ARHGAP4 HSPE1 SCO1 AK1 FASTKD5 DNAJC30 UBASH3B GON7 SPINK4 AS3MT ETFDH ODR4 CIMIP2B BLOC1S2 ZNF239 MTSS2 SMURF1 MGARP MAGEL2 GLA SDIM1 ZNF541 C20orf202 OR2AK2 MRPS2 CA5B AP1S1 TRUB2 C1QBP GRB14 EHD3 CEP290 PPIF TLR9 PLA2G1B ESYT2 TESK1 PRKACA PSMD1 RDH12 LGALS14 IL31RA ZNHIT3 FDX1 ETFRF1 SIRT4 NR5A1 VAPB MAP3K5 GK PTCD2 HOXA5 UBXN6

Column: elife-15657-supp1.xlsx-1E-PC8_low
Genes (649): PTPRO WNT2B UGT1A1 GMEB2 CCNI2 TLE6 CLEC4F TSPAN10 FLCN FAM221A CATIP RCOR1 LRRC56 SLC34A2 SLC35D3 ZNF496 SLC25A31 PALS1 TSPAN1 DCBLD2 RPL5 STK25 RHPN1 DNAAF3 EPB41L5 AMELY ID3 APOBEC3H KCNJ1 RBP3 TRIB1 PLEKHG1 SH3KBP1 CRYBB3 OSBPL1A EPHA2 TIGD4 TBX21 ING5 IL25 CATSPER4 SCRIB C1orf198 GPRC5C USP43 WDR72 VAX2 LRP5 FBLN7 FAM221B CEP192 WDR19 CDH23 ZNF560 COL4A2 PLA2G4F GSE1 FAM111A RASGRP1 PTPN3 RFPL4B FIGLA SEPTIN8 LCN6 BHLHE41 GNGT1 LRRC19 FIBCD1 IGFBP4 PPP4R3C CREBRF ARHGEF10L FBXO16 TTYH2 HP1BP3 MRO CFI STRA6 CCNL2 SLC12A3 SUN2 PRPSAP1 CDKN1B METTL24 EPS8 HOMER2 KCNE4 NAB2 ALDH1A1 TYR CYP1B1 SGK1 PAX6 DTX4 GNB5 CYB561D2 INCA1 SLC16A4 REN EFHD1 STT3B NDST4 PTTG1IP CCDC85C GPR78 ZFP36L2 PTCH2 MKRN2 BCOR CRX LFNG ATOH7 SLC30A8 BMP2 MGLL TRHR NET1 GRAMD2B NPFFR1 MORC3 SLC38A11 SLC45A2 DEFB119 CDO1 SSX2IP SLC29A4 FAM186B TTLL13 CYP1A2 SEMA4B CLDN11 AEBP1 GLB1L2 FOLR3 PTK7 FEZF2 SOWAHB OSBPL3 SAMD11 STK24 OPTC ZCCHC8 ALDH1A3 KHSRP KCNJ13 GANAB ZNF395 PI4KA WASF3 TRPV6 RAX CRB2 WSB1 COL4A4 MKRN1 CERS4 KRT24 VEGFA COL4A3 RECQL5 CMTR2 MAK CA12 DDX17 IRX6 CTSD SNX18 SYT10 TFCP2L1 UGT1A10 KCNG4 SLC3A2 NRG1 CPXM1 FOXI3 U2AF2 CPEB1 TTC24 FLNA KDM3A SLC34A1 ZBTB5 OLFM3 LZTFL1 AJUBA TEKT2 PSAP SLC4A2 ACVR1 CCND1 PRSS41 PRPS2 CLSTN3 HAO2 TMEM52B C10orf67 CRYGN ITM2B CLEC19A SMAD4 OTUD7A CHRNB3 KLK6 GIGYF1 SPEM1 PHGDH TIA1 FHIP1B MGAM CDH6 GPR180 TSPAN19 MYH13 GJA8 PLEKHH1 SIX3 PCARE KLRB1 TMEM171 CDH7 CES3 EEIG2 OR5B12 PRKCQ TMEM98 GRN CD207 POGLUT2 PXDN AKR1C8 UGT1A4 PDCD7 MMP14 WDR90 MAPK15 WDR27 TRPM1 GPR143 MAP3K8 FBXO34 ANTXRL CFAP70 VASN TP53INP1 MNMIP1 METTL27 STIM1 RORB TRABD2B GAA GRIFIN CRYAA SLC2A1 OR10T2 NEDD9 ENPEP SMAD9 HEY1 PFKL RHEBL1 WDR6 PLEKHD1 SEMA3B UGT1A7 PKDCC FOXN4 TIMP2 HSD17B2 POLL TBC1D10C ADGB CRYM PRSS50 GPA33 PFKFB3 ZAN KDM4B CRB1 LRP11 SFI1 DIP2C MYO3B BACE2 AQP6 TMEM174 THSD7B CDK5RAP3 ABTB1 BMP8B DAPL1 SIX6 TRIM73 PTPRJ ATP6V1B1 KCTD6 SLC4A9 IGSF9 ARL13B CALCB C1QTNF12 MLANA PCMTD2 CCL2 SLC1A7 TMEM207 SPNS2 NPY5R MYO5C MAMDC2 CLDN2 CCDC33 KIAA1217 TYRO3 POLRMT CUBN DEFB1 NR2E1 MMRN1 BCAM UBAC2 NOTCH3 FOXD1 RSPO1 TPRX2 SORCS2 CMTR1 KCNJ16 CNGB3 FLRT3 FAM20A G6PD NCSTN LIMK2 COL4A5 LGR4 ACTR1B SNTG2 CABP2 IRF2BPL IQCF1 AMOTL2 CNGA4 SLC5A8 ITM2C CDHR5 LAMA1 NCOR2 MCUB DDR1 RAB27A SF3A2 BCL2 SLC16A8 TSC22D1 ADAM10 PLXNC1 GPNMB CNTN4 KCNIP3 SLC4A5 PARP10 ABCA4 PLEKHB1 NPHS2 NPHS1 DRC11L ERVFRD-1 LYPD1 VWA7 CXXC5 CNDP1 UGT1A5 CERKL CDON GLG1 TSKU UGT1A6 FABP12 ABCA2 PCED1A OCA2 RGSL1 PARD3B TSLIG2 CKAP4 GABRG3 EFNB1 STOX1 P2RX2 ELOVL2 RASSF4 SLC47A2 HK2 FRMD1 NTRK1 FOXP4 P3H3 OTX1 ISYNA1 ITGA6 LIM2 LAMB2 KIRREL1 SNX25 ATG16L2 DSC1 ITPRID2 KDM2B AZGP1 MARK2 RGS16 ERBB2 PTPRQ TMIGD1 PHF8 TINAG ZNF385C TAFA3 EGFR IKBKB LCN10 SLC22A8 SH3BGRL2 SOCS5 TSPAN4 PLOD2 TMEM213 ZNF558 LCNL1 GALNT18 PRB4 PITPNM1 BEND7 TDRD5 SERPINF1 SERPINB7 SYNPR HHLA2 WWC1 CRYBA1 NLRP11 PCSK2 UBXN11 SLC7A6 SCIN TRPM3 MYO7B NCCRP1 CLEC6A ARAP2 PXYLP1 BTC EEF2 IQCC AOC1 EDN2 LCN9 ASAH1 INTS1 JCAD ITIH5 KLHL14 SLC34A3 CLEC18A STPG3 CDH16 IFT140 LASP1 ZHX2 MRTFA FAAP100 COL4A6 VSX2 S100A5 MAP3K1 PRELP ASAP2 ZC3H12B TMEM221 HSP90B1 EXT2 ZC3H14 HMX1 TSGA10 ADTRP IGFBP5 NYX PER3 ADAMTS18 ELOVL7 SHISA2 WDR91 MAP3K21 TSPOAP1 PRDX6 GPBP1L1 RAPGEF3 INSRR PTPRF MMP7 BBOX1 COLGALT2 KDM2A SLC5A12 LCA5 ERICH5 CIMIP1 SPHK1 ILDR2 FGFR3 WT1 COL8A1 DVL2 BCO1 TNRC6A CLDN19 APLP2 B4GALNT4 CACNG5 RLBP1 CPSF1 FFAR1 LRRN2 MYO5B NEK5 SLC6A20 GAS1 RAB23 ATP2C1 TRIP6 TFEC PLXNB2 KCNJ15 PLEKHA1 UBE2O SPX FOXC2 TMEM252 SORCS1 TYRP1 TRIM28 JUP CLDN16 NELL2 RAB11FIP3 GARRE1 VEZF1 EMID1 SLC13A1 AXL TFAP2D MYO1H KLF10 TXK CHI3L1 LRRC43 CIMIP6 FCAMR LRP2 VSX1 KIF19 DPF2 VIM AP3D1 SDK2 DRD4 CAPN1 SLC35F3 EMX2 HORMAD2 OR4E1 GLYAT MSH4 SESN3 RDH10 AGRN BCR OTX2 TRIM17 ASPA CD81 UGT1A8 HNRNPL CPAMD8 AEBP2 NPHP4 MMP11 SPPL2B CPA5 TOM1L1 OR2A42 UGT1A9 CLEC18C UGT1A3 TEKTL1 GGT6 ESYT1 NAPSA PPP1R26 SLC39A12 BAIAP2 SLC12A1 TEF TTC17 ZNF740 TTC29 PLCH1 NOTCH2 TMED4 DNAJC10 CDR2 KRT9 MAP3K4 GPR15LG HAUS5 PAGR1 THBS3 NR1D2 DYTN SLC9A3 ALDH18A1 CACNA1F RTL4 PLXNB1 CHRM4 NUAK2 CRIM1 PKP4 OR2H1 DSTYK SMO CNOT12 FMNL2 CPZ TSPAN33 DACH1 CLEC18B HCAR1 ARHGEF26 CAD BNIP3L SUSD2 MYH9 MIOX TUBA4B PARVA RASSF7 SPATA31E1 LSM14A

Column: elife-15657-supp1.xlsx-1E-PC9_high
Genes (541): PCDH20 MIA CLDN11 ATG13 DCAF8L2 SLC60A1 EPPIN PNPLA1 CD96 TGIF2LX CORO2A HOXD9 OR9Q1 ADRB3 DOCK11 PAPLN RHEBL1 OR10G4 VPS26B CCR8 CARD10 IL2 PPP4R4 CNOT4 MRO KLHL4 TUBA3D TSPY3 TBC1D21 ESX1 GIP CYP2A13 RNF113B PACRG EREG HLA-DRB5 SPANXA2 MAGEA4 PSKH2 TSPYL2 MS4A13 OR6S1 SPRR2B WT1 C7orf25 ATP2B1 ZNF723 HORMAD1 SLC16A4 STK31 DDX24 CILP OR8G3 GADL1 LRRTM3 SCGB1D2 RNF19A ETS1 GATM RPL10L VWA5A DCAF4L1 EPCIP MTNR1B TBPL2 SPZ1 DNAH9 RP1 TSBP1 ABCC12 TXK RNASE1 BRDT GADD45G NPFFR1 TMEM123 OR7E24 MAGEB3 ZNF705B GALNT14 SH3RF1 UBQLN4 PDXK UGT2A3 HTR2C CRCT1 PRB2 PROCR REDIC1 G6PD PSORS1C2 KCNMB2 CYP2A6 TMEM215 PITPNC1 SHC4 PTGIS MRGPRX3 NLRP9 ARAP2 CXorf49B NPY TMIGD1 NR2F2 CA11 IQCF1 NAA11 GAL3ST4 MAGEA1 MYLK2 SHTN1 CLEC12B GABRG1 TERB2 MS4A12 UBTD1 KIAA1210 TCL1B NUDT10 RTL4 HERC6 ANKRD40CL RTL9 CAMSAP3 SUSD3 SERPINE2 TP53TG3D POTEM OR6B3 ZNF385B MAGEA10 PDXP GGT6 CCR3 QSOX1 GLCE SLC9A3 SLC27A3 PPP2R5D ZNF560 MAEL FILIP1L PLCB1 PSME4 MAGEB2 SIGLECL1 CTSV EZHIP SLC34A2 PLXNA4 SPRR2F FRMPD1 FBXL19 PNOC MBNL3 NTNG2 SCRG1 SH3BP4 ZNF716 MLNR EGFLAM LRRTM1 SPATA31A1 GNG7 LRRC55 SEMA7A DMRT1 SENP2 REPS1 PRR23A ST3GAL2 GRIN2A CITED1 ARX CETN1 LOC102724971 MMP11 GOLGA7 WFDC6 REEP1 MPC1L TCF23 NPY4R ZBTB46 CPEB1 HRK KLHL32 NAXE ENC1 KHDC3L NOTCH2 CAPN5 PRPS2 DEFB124 MAGEA12 IGFL2 ENTREP2 ADAD1 PLA2G12A KIRREL3 ADORA1 LOXL4 P2RX7 SLC1A6 ZNF613 CARMIL1 SH3TC2 KRT6A TRPC5 SSTR3 MRAP2 HSD17B3 KCNT1 STAT3 MAGEC2 DCAF4L2 ZNF729 ROPN1B IQCF5 NKX3-1 SIGLEC16 NLRP7 NXT2 INSL3 USP27X MKRN1 PTCH2 CDX1 TCEAL2 AQP9 RPS6KC1 GATA4 IL6R ZFAND5 DCN WNT6 A2ML1 ASH2L SNX31 GPRC5B PASD1 JPH4 ANXA13 NOX5 HOXC4 SLC9C2 STPG1 NUDT11 EPHB1 TDRD5 KRT74 SPATA31D1 TPBGL ZCCHC17 DAZL CNIH3 FSHR IZUMO3 CNTFR GJA10 CMTR1 CLEC4D CHST3 RNF8 ST6GALNAC1 CST9 PCDH17 SPRR2G MAGEB4 ITIH5 FOXR1 SLC5A12 AZGP1 NLRP8 TRPV3 DDX4 DHDH CHRM3 PRRT1 TEC KRT71 RGS6 ANKH SMOC1 REG3G TSPY8 PRB1 PRB4 CCDC3 CEMIP2 ERVW-1 PLLP ZPBP MARCHF10 ARPC2 DYNAP SYCN GPC1 HPRT1 TRIB2 SEC14L3 LONRF2 RNF19B TGIF2LY ZNF554 C1orf141 ARHGEF3 C3orf70 ZNF697 SLC2A7 ELK1 HR TUBAL3 C3orf52 HDGFL1 FTMT SLAIN1 ALPG LRRC74A SSTR4 MTM1 C10orf120 IL18 SLC22A2 BTNL3 DDX43 CUL4B ANHX PCDH9 ZFPM2 GOLGA6L1 TANC2 RBMXL3 WIPF3 MAP3K21 IL9 TGM3 MAGEB10 CLEC9A SLC52A3 FAM236A SYT15 F8A2 RASL11B SPDYC ELOVL2 CATSPER4 RNPEP DPPA5 TRIM50 TNFRSF9 SOWAHD MGAT3 CAMK2N1 JAM2 LRRN4 ETNK2 TPTE CEP192 REN SERINC5 TRPC5OS LRRC4C FNTB SH3BP1 FGL2 VENTX C1orf146 HHLA2 BEND6 ZCCHC13 TCL1A ESR1 PCYT1B SHROOM2 CALM1 WFDC10B DDX53 HOXD3 PRDM9 PRND MAGEA6 ACOXL GSDMA ERBB3 SUSD2 KRT79 MCTP2 MAMLD1 F2RL3 TMX4 RFPL4AL1 SPAAR SPATA31F3 PRR23E RFPL4A STK10 PPP1R2C SORCS3 OR10G8 ZAN DHH SPRR2E OTUD6A PACC1 DEFB123 BPIFB6 KLHL10 OR7A17 AMH GTSF1 PABIR3 DPPA3 SF3A2 SPANXN2 TSPY2 C1GALT1C1 OOSP2 FCAMR TRANK1 MICAL2 KLK7 NANOGNB MAGEC1 GLYAT BNC1 BEX1 HS6ST1 GUCA1C STYK1 HYAL4 ZNF705D PTGS1 KRT28 TUBA3C WNT4 TOPAZ1 SPATA22 MPZ FTHL17 IL12B TMEM207 CARTPT RIMS4 ATF7IP2 PRNP POTEH ESR2 DNAH12 ASTN2 MLC1 CST9L HERC5 SPATA31E1 ZNF555 IFNAR2 PGLYRP3 NPY2R BBOX1 PTK7 OOEP PLXNC1 RELB INHBB CNEP1R1 SERPINA5 ROPN1 CYP2A7 ITK TYRO3 IRGC CST3 TRIM60 ITGA3 PGLYRP4 GRM7 ALOX5 UNC5B OR2C3 SLC22A6 TSLIG3A NLRP4 THEMIS2 NDP SYCE1 PNCK PRAME PJA1 NANOS3 DAND5 LALBA PROK1 CCDC170 MUC19 IL17F B3GNT3 NANOGP8 TEX13B KCNK15 PIK3R2 EDNRB COX6B2 CNGA2 GABRR1 KCNV2 GNB5 HOXD4 KRT85 CHI3L1 IGFL1 KRT35 KCNK13 CT45A6 FATE1 ENOX1 DEFB1 MPZL1 ADAM18 CNP MAGEB1 SPOCK2 KCNMA1 RBMXL2 AWAT2 SMIM10 ZFAND6 MAGEB16 BCORL1 ENHO MRGPRD APOBEC3G AKAP5 MAGEA11 SESN1 EPPIN-WFDC6 SLC25A48 LUZP4 SOWAHA ENDOD1 CABYR RGS9

Column: elife-15657-supp1.xlsx-1E-PC11_high
Genes (552): EPPIN TOPAZ1 OR4D5 DCAF4 PRDM1 PRR9 KLHDC8A BCORL1 AMH COL11A1 OR10G4 ZNF676 MOV10 S100Z WFDC6 SIGLECL1 ACVR1C DDX43 NAALAD2 EXOC3L1 NUDT10 FAM20A KRT85 P2RX7 OOSP2 C1orf146 ITGA11 IL34 TMEM45A MATN2 BPIFA2 IFNAR2 REG3G OBP2B CNTNAP4 PKD1L3 VENTX PRDM9 AMY1C C7 KLHL4 CFH MTCP1 GATA4 C10orf120 A2ML1 BPIFB6 ARX DEFB123 SYT15 PRELP LUZP4 SLC22A10 DYNAP JAM2 CNGB3 MAGEC2 DDX60 CUL4B PWWP3B PSORS1C2 MAGEA4 ME1 CDH23 MAGEB3 CMC4 CHI3L2 IL11RA MPZ MAEL CNP RASL12 IFNL1 APOBEC3G ROPN1B ITK TRPV3 ANHX TPTE CEP85L SERPINE2 RP1 BCL2A1 TRPC5OS CYP2A7 RHEBL1 LHCGR H2BC1 RFPL4A NCR2 FLVCR2 CD300LG ESR2 ABCC12 SIGLEC16 HYAL4 GAS2L1 SMIM10 SLC27A3 CCDC27 GNE WDR64 ETS1 JAK3 BAMBI EZHIP PLAAT5 RBMXL2 TMPRSS5 DUSP15 RNF113B DAZL MAGEB16 IL6R REPS1 UBTD1 SPAAR CD47 PDE7B IQCF5 SLC52A3 LRRC74A BTNL8 G6PD GAL3ST4 PIWIL3 WIPF3 ZNF729 VWA5A LMBR1L CDCP2 HORMAD1 PTGS1 TSPY3 KRT74 NLRP4 HERC5 PACC1 SH3TC2 PRNP POTEH AQP5 ANXA6 RNASE1 EEIG1 GBP4 MPC1L THEMIS2 NANOGP8 C5orf47 PCDH20 PRRT1 RELB IKZF3 EEIG2 OCRL ZNF280B SUSD3 SCRG1 SPRR2B PTCH2 HR SPATA31F3 MAGEB1 EDEM2 SF3A2 CORO2A HSD17B3 RIMS4 TANGO6 PLA2G2C TRIM60 FAM9C DHH REEP6 ADAD1 FTHL17 GSDME RPL10L GDPD4 BIRC3 P4HA2 SLC9C2 ZNF716 SPATA22 WFDC10B CFI XKR9 CHST3 TEC TMC5 MMP11 ST6GALNAC1 GPC1 PLEKHB1 NPY2R CEMIP2 ADAMTSL2 CYP2A6 CITED1 HERC6 CFAP20DC SAGE1 CPEB1 TDRD7 RTP3 PCYT1B LAMA3 OTOF TGIF2LX ELK1 POTEM KLHL15 MS4A12 EPPIN-WFDC6 GAGE10 PSMA8 TRPC5 CD96 SUSD2 TAX1BP3 CLEC6A PRB4 MPZL1 GADD45G SOX17 TSPYL2 SERHL2 CHURC1-FNTB GATM TUBAL3 TP53INP1 SPATS1 LALBA FSCN1 SPRR2E PABIR3 INHBB KRT71 SLC2A7 DIPK2A MAGEA1 CHAD CLEC12B PLEKHH2 SLC25A31 OR6B3 NANOGNB CNGA2 MTHFD1L TCL1A KHDC3L ZYG11A DCAF8L2 RBMXL3 SPATA31E1 LMNTD1 JCAD PRDX6 FASLG NUTM1 SHOC1 PLA2G12A HS6ST3 ZAR1L IFNL2 CHIA UCMA RPS6KC1 MAGEB10 TRIM50 ANKRD66 PRB1 REDIC1 FUT8 TRIM73 ALPG PRR23E CCDC170 P2RY6 PRCD HLTF CELA2B MBNL3 DDX53 ALOX5 STK10 TRIM74 DENND2B NRG1 TEX12 SOWAHD MAMDC2 MUC19 RNF8 GIP IZUMO3 NKX3-1 FRMD8 CST3 TEX13B OR4E1 KCNK15 MRGPRX3 HTR2C PSME4 MAGEB18 DCAF4L1 STK31 PREX1 BRICD5 OOEP ERVV-1 MMP15 MANEA MAGEA10 TSPY2 PPP1R2C CPNE5 HLA-DRB1 CETN1 ACE BEX1 ITLN2 MATN3 AMHR2 OPN3 FILIP1L CTSV FHOD1 HRK IGFL3 KCNT1 MAGEB4 IGFL2 SPATA9 PRB2 ALPP FNTB ADAMTS14 ARAP2 LGALS3BP MVP PLXNC1 TMEM181 MCF2L2 APOBEC3H IQCF1 RTL4 ZNF728 MIA ASH2L ULBP1 ASTN2 MLNR CLEC4M FABP12 ESX1 ZNF697 BRDT PLAC1 FAM124B MAGEB2 EREG ETV7 PPP4R3C AKR1B15 TRPM6 UMODL1 NABP1 PASD1 NEFH NFKB2 ANKRD40CL TPBGL OR5B12 ANKH ZNF560 GJB7 ZFAND5 HK2 ERVW-1 ZPBP TP53TG3D SRY TDRD12 PRSS51 IFI27L1 OXTR SOX10 ZNF705D DCAF4L2 NPY4R LTBP2 AWAT2 RHOXF2 ACOXL NLRP9 NLRP8 OTUD6A CCNB3 RBM46 CST9L FRMPD1 SEMA7A SLC60A1 OR7E24 AXL ENDOD1 IL2 NTNG2 MS4A10 ADTRP DPPA3 CCR3 HPRT1 FATE1 BTNL3 COXFA4L3 PRKAR2B SCN4B FSHR TBPL2 CNOT12 CTLA4 KLK11 ILDR2 STK11IP GNG7 OBP2A BRPF3 SAMD9L MYH15 PROCR F8A2 RHOU TEX14 MS4A6E AKR1B10 NPFFR1 SPDYC ROBO1 WNT6 SERPINA3 OR10AC1 TSLIG3A AKR1C8 GKN1 MKRN1 ANTXRL PRSS41 FOXR1 DDX4 LOXL4 TERB2 HDGFL1 LIPH FAM236A PRAME MAGEC1 TMC7 SYCN PNPLA1 KCNV2 PABIR2 DDIT4L NAA11 SPRR2F DEFB119 SPANXA2 NLRP11 TNFRSF9 SPMIP9 SEC14L3 TUFT1 KCNK13 DPPA5 PRND TDRD9 SOX9 PLA2G2E FKBP6 DCN CDX1 MAMLD1 PRR23A SPZ1 TMEM123 CMTR1 LRRC69 WFDC1 TIMP1 IFI27 SYCE1 PIK3IP1 ETNK2 CATSPER4 NOS2 CLEC4D CCR8 HLA-DRB5 ZFPM2 TSBP1 GTSF1 SSTR3 C1orf141 LDLRAP1 KIAA1210 SESN1 TCF23 NOX5 SERPINE3 AARD KRT79 TGIF2LY DDX24 CCL2 NDP COL9A3 PPP4R4 SLC4A5 TUBA3D DMRT1 DCAF12L2 TCL1B PROK1 ROPN1 ZNF723 PGLYRP3 ESR1 TSKU OR10G8 RTL9 SERPINA5 MTM1 APOBEC3F NLRP7 INSL3 PRKD1 FSTL4 TIMP2 PGLYRP4 TAFA3 WNT5A DAND5 LAPTM4A CBLB MMD2 CILP PCSK6 CHRNA6 IL12B

Column: elife-15657-supp1.xlsx-1E-PC31_high
Genes (571): COLGALT2 SCYL2 TEKT2 BBS12 TMEM68 CFAP54 CHRNB4 FOXN4 PIAS1 GRM2 CPLANE1 RELN MYCBP2 CHSY3 ENPP4 ARHGAP12 NR1D2 KPNA4 ZHX2 LMBRD1 CDH2 DNAAF3 RAB2B L1CAM ZRANB1 SYT1 SPATS1 FIGN TMTC4 ISL1 TMX3 RFPL4B LCOR CTNND2 EEA1 NHLRC2 APC LGR5 CIMIP6 MARCHF6 TRIQK TRIM23 PCLO NCOA2 SLITRK2 RLIG1 PPM1A SYNPR CFAP61 ZMYM2 FER VSX2 NRCAM PCMTD1 FIBCD1 RICTOR ZNF37A TTC23L MYO16 CYP1B1 LRRC9 KCNT2 MSANTD4 EPHA6 KRTAP10-2 NBPF8 P2RX3 OR4E1 ZBTB41 HOMER2 SLC4A8 PAFAH1B1 DCUN1D4 CNGA3 WDR48 STRN3 CNGA4 ZBTB38 CREBRF ELF2 RORB FCHO2 ZEB2 FSTL4 ANKRD13C TOX CFAP97 CCDC50 TIGD4 SH3BGRL2 CEPT1 PUM2 KCNH8 PHIP ANKRD37 UBE4B EXOC1 ZSWIM2 CLEC19A KCNJ13 POU4F2 CEP126 CFAP91 SECISBP2L NRIP1 RSBN1 GNPDA2 AVL9 FIGLA TMEM231 NBEA ZNF880 FNBP1L ZSWIM6 RAP1GDS1 PHF3 BAZ2B IQCH TNR KMT2C ATOH7 HELZ CADPS LRP2BP CEP170 ELAPOR2 ATXN2 TMEM260 SHOC2 PIP4P2 CELSR2 KLHL9 SCN9A SHPRH RASA2 WDR7 PHTF1 PAX6 CSRNP3 DYNC1H1 CRABP1 CPLX4 HYDIN AASDHPPT OR2A42 PTF1A ZNF608 TPH2 FAM221B CREB1 VAX1 RAB31 SLC2A1 NOL4 NHLH2 CFAP47 EPHA5 TNKS CNTN2 GSK3B CCDC82 ARHGAP5 TTC33 ATOSA SLC18A2 PCDH19 NDST4 MAP2K4 AK9 TEX26 DMXL2 CACNA1B HIVEP1 IGSF11 DCC RASAL2 SLC16A6 SYT7 RUFY2 TMEFF1 ZNF385D FOXI3 KLHL1 MLH3 XKR4 SCAMP1 NIPBL BFSP2 MYRIP ADA2 EIF4A2 DNAH7 ZFR ZNF148 INSM2 TTC29 AKT3 FHIP2A CHRNA3 RASSF4 ZNF654 CDK17 PIK3CA GOLGA7 THAP2 RGPD8 SLC39A6 FBXL4 TTC14 C9orf72 HSPA12A RHOT1 CPNE4 USP24 MBLAC2 UBE2W TMEM169 TRHR HMX1 POU4F3 BIRC6 ZNF292 RLF RNF180 MIA3 CASD1 KPNA5 ATAD1 RNF146 SLC71A1 PLEKHA1 PXT1 MSI2 TMEM232 RAPGEF6 LMAN1 ZNF396 FAM13C CNST SEC24B ARID4A ISLR2 SRPK2 ETNK1 MYO9A ZBBX PPP1R9A BMPR2 TEKT1 CCP110 RFX3 AGO3 MAP6 P2RY12 GREB1 ACVR1B CLASP2 CXCR4 TMF1 ARL13B ADGB WAC P4HA1 SNAPC1 GTPBP10 UBA6 MAPK10 DCAF7 MMRN1 SPIN3 CNGB3 FAM199X CLEC4F CACNA2D1 SERAC1 FAM8A1 ASAH2 RAX NOMO3 ARL6 TBC1D12 RALGAPB PTPRQ SGTB PPM1L PTPN12 MTMR7 TMEM106B RAB6A MAK LRP2 SLC44A5 WEE2 FRYL AP1AR SYT11 SMG7 DNAJC24 XPR1 TNPO1 ZNF844 AKAP11 RELCH HECTD2 CDH20 KLF7 CEP41 AGTPBP1 HSPA13 PPP2R2A BROX QRFP FRRS1L PNMA2 PLOD2 STX7 VSX1 UBR5 LMBRD2 RAD23B SORCS1 MAP3K2 FAM76B CAMK4 LGR4 ZNF441 CRBN CDH6 RGS22 TTC3 MAGI3 GRIA4 LZTFL1 MED13 BBS10 RNF38 SMAD2 MBD5 ZNF737 MICU3 ONECUT2 HTR5A GDI2 BRAF TENT4B KCNH1 RGS8 PXYLP1 SACM1L RLIM PFKFB3 RSPRY1 MORF4L2 MTCL3 CDKL4 CRB1 CHRNB3 PJA2 PNMA6A TUT7 PRSS48 NEK4 USPL1 CD207 MATCAP2 DOP1A ZCCHC7 TSLIG2 TBC1D3H SYN3 FZD5 EML1 FNIP1 C10orf67 CRYBB3 DST CDC50A NF1 FBXW12 KLF12 KMT2E SLF1 PREPL ABCB11 SNX16 MXI1 AKAP9 NXF2 NRG1 CNTNAP3 MC5R SUCO AGBL4 MTMR6 CACNG5 MLLT10 CHD7 EPRS1 SNAPC3 CPNE9 NT5C2 CDS2 RCOR3 AFF4 ARFGEF1 KIDINS220 ADSS2 DZIP3 CAMSAP2 PIGA PUM1 TOX3 KATNAL2 FGF19 STAU2 ATF2 WDFY3 ZDHHC21 ZBTB16 VPS13C ATP6V1A CLIP1 CFAP69 TBC1D3 BNIP3 RNF111 KLHL28 LRP1B SCARB2 POU6F2 PFKFB4 BLTP1 NTRK1 DCBLD2 DOCK4 ZFC3H1 ALDH1A1 CHD9 NUP62CL OSBPL3 IKZF5 RC3H2 ZSWIM5 CNOT6L DDHD1 TFAP2D PGAP1 SPHK1 SPEM2 PAK2 CKB AGBL3 NR2E1 CLVS1 DDIT4 PKN2 TMEM170B RBP3 MINDY4B XKR7 NEK5 BDP1 SIX3 KDM3A CCNI MAB21L1 VEZF1 CCNT2 MEIS1 CFAP299 GRIP1 KCTD3 SPEM1 MYEF2 SYT4 OR5B21 DYTN FAM221A FGF9 MKLN1 USP33 ANK3 TRAPPC8 SNX30 ARHGAP21 MRGPRX4 PEX5L PDE6C FAM90A23 KMT2A DNAI1 PPM1E ZFP30 UFM1 NEUROD1 RAD50 DEUP1 RADX IL4 NPEPPS RALGPS2 PBRM1 DMXL1 LTN1 AHI1 GNAT3 CLVS2 MYBL1 MIB1 INSIG2 SLC6A3 RPRD2 SIX6 USP34 ATM CDON PPP4R3B DNM1L PHLPP1 TTLL8 PRPH TBX21 DTX4 ZBTB10 NEUROD4 IGFBPL1 GPR135 R3HDM1 ZNF804A FSD1L CCDC30 PHYHIPL ZC3H12C MSH4 GPR150 CASK SMAD9 DCTN4 CRYBA1 AFTPH MAP3K7 VXN CCDC60 TASOR RAB6B LCA5 SLC25A36 SPOPL ZHX1 FEZF2 ALK DAPL1 CERKL ZNF382 TTLL7 BARHL2 ZBTB18 SETD2 OPTC KRT9 ZNF709 MSANTD3-TMEFF1 PTK2 TUT4 PLCH1 TSPAN19 ARL6IP6 CRYAA BTBD8 KIF1B CADM2
